Paper: PMC10787250
Source: Rummagene, which extracts columns of genes from supplementary tables. Genes are given as human symbols even where the study used another organism, and not in the table's order.

Column: BLOODA_ADV-2022-008899-mmc1.xlsx-Table_S7-Table_S7_Differentially_expressed_genes_commonly_up-_or_downregulated_in_CBFA2T3_GLIS2_leukemia
Caption: Supplemental Tables
Genes (725): SLC6A9 RIPOR3 PPP1R26 KCNK6 SALL2 TDRD9 LONRF3 SMYD3 SPOCK2 PDE7A GLB1L2 HOXB3 GIPC1 ALDH7A1 FGD5 GATA1 SLC39A11 SRC TOB1 NUAK1 CCDC68 MSX1 SLA IMPA2 AFAP1L2 SERPINF1 DTX3 RBPMS2 EFHC2 DDIT3 PTPMT1 TSPAN33 CD3D DEPP1 RAB15 GPR174 SFMBT2 SCN9A SEMA4C COL23A1 S100A13 POGLUT2 TCF4 FGD4 MAFF WASF1 APBB2 FRMD4A GATM CD4 ZNF827 ELF4 MCTP1 SUCLG2 TRIP6 PEX3 DPP10 NFKBIA PTK2 KLF12 ITGA6 DNAAF3 FCER1A SHANK1 KIF7 PTGER4 TBC1D4 BLMH SLC25A29 PIR P2RX5 COL11A1 WT1 RAB9B S100A16 ACE2 STX1A CAT FAM178B SIGLEC10 MECOM STRIP2 CSF2RA AUTS2 STXBP6 FAM124B SLC9A9 GAPT TUSC3 PTGES3L ARRDC2 CHST12 MYCN STOX2 RNF145 MPPED2 JAG1 SSX2IP HEPACAM2 BMERB1 PLOD2 ZC3H12C SLC27A6 LEF1 MIMS2 AFAP1L1 SEMA3G AQP10 PRKCD MMP14 TSPAN15 REN HEBP1 ZNF93 CXXC5 TMC5 CLDN3 ZNF683 S100A11 GRAMD2A EPHB6 LAMC3 MACROH2A2 PLS3 B9D1 MYH11 SLC25A37 PRKCA DMPK LINGO2 EPN2 IGFBP7 MLLT3 NID2 CPA3 ACSM3 PDE3B ALX3 GTSF1 PDXK VWF ATP6V0A1 STXBP5 UNC5B GFRA3 SAMSN1 SLC27A2 COL6A5 MEGF10 CD37 APOC1 GREB1 SLC8A3 MEF2A VIM PRR5L ELMO1 FOXO1 BMP2 SLCO4C1 NCR3 SELP HHIP ABCB1 TTC28 DPYSL2 STK32C BOK EFS ACY1 SERPINH1 CD96 PRNP HTATIP2 ST6GALNAC1 HOXA9 EMID1 LSR MTA3 C1orf226 ANKRD9 THBS1 EAF2 FBN1 NFE2 NSMF TOM1L2 NINJ2 RELT GYPC ZNF385A ADAMTS3 CD36 GPHN PER2 NRBP2 DNAJC6 CD83 B3GAT2 ALDOC FJX1 CCN2 IQSEC1 MAP7 RCOR2 EPOR CYTL1 IL17RE PRX CPNE2 DIPK1B AGAP2 DNAJC12 SFRP5 GOLGA8S OSBP2 RNF215 PTGER3 KLRF2 NOS1AP UBTD2 ST3GAL4 DIPK1A MDFIC TSPAN32 S100A6 AKR1C1 NDST3 HLA-DPA1 MFNG BACE1 MALL LDLRAD3 HOXA5 PDE3A DPP7 CLSTN2 FOXP4 NRIP1 PLXNB1 PLEKHG3 SRGAP3 MYO6 LDAF1 HCLS1 PTGER1 RIPK2 TMEM92 MXRA7 STON2 SLITRK5 WDFY3 SCMH1 DOK5 TLE5 HPCAL1 FKBP10 MACROH2A1 CCND2 PPDPF LRFN1 SPDYC RAMP3 HLA-DRB1 SPN TGIF1 PYCR1 TUBA8 PGAP4 GFOD1 NCAM1 TRHDE LYL1 NOTCH2 EMILIN1 ATP6V0A2 NREP ATP9A PCDH19 PTGES3L-AARSD1 STX11 GPR137B ZNF727 FN3K FAM194C OLFM3 DHH MYH6 ST6GALNAC3 KRT8 KIF1C COL6A6 PTGER2 HLA-A CASP3 COL4A5 SLC66A2 SCARB1 EMP2 HOXA3 KLF1 ARHGAP22 TJP2 SLCO4A1 SPHK1 CTHRC1 MAP2K6 MKRN3 STING1 ALS2CL PCDH10 CD74 IRF1 RBFOX1 GLIS2 HOXA4 GAS2L1 STAU2 AIF1L MAPKBP1 ITM2A GIMAP6 ABCC6 GAL3ST4 TC2N HTR1F RAI2 TNFRSF11A SPI1 CSF2RB CACNB2 C1orf141 BCL2 HOPX KIRREL1 ANO8 HOMER2 TFR2 NICOL1 RUNX3 SLC25A30 DCHS1 RAP1GAP2 MAP4K1 HLA-DRA SOX11 BANK1 EHD3 IL7 MYO1D BTG1 JMJD7 NCOA7 ACTN1 LGALS12 MICB GLDC PTPRG SMAD3 UBAC1 IKZF1 URGCP SPRY2 ZNF804A TREML2 TPD52L1 GPX7 CYTH3 TEX30 ASAP1 BMP4 CD53 ZNF467 PIEZO1 MEX3B IFI44 LARP6 PLOD1 KIRREL3 GCNT1 MEIS2 LRRC32 PLXDC2 PLK2 MPC2 MGLL RUNX1T1 CMBL MAN2A2 PCDHB2 INAVA DOK4 CNKSR3 RUFY1 RTL8B ASPH PTCHD4 KCNN4 CHD6 FREM1 GCSAML LTC4S MEIS1 XYLT2 APBA2 IGFBP2 B3GNT3 AFF1 CBL PTMS LPIN3 CERS6 GRK4 TMEM132A PRKG2 RETN PEAR1 ADA SIAH2 GNA12 C19orf33 CEACAM21 BLVRB ADRA2A OLFML2A ROBO1 CD44 PTPRB PACC1 LGR4 NKAIN2 ARHGAP10 CCNA1 SYCP2 C1QTNF6 ENDOD1 LY6G6D MLLT11 SH3PXD2B KLRG1 PRRG1 TMEM170B PGF MID1 SLC37A1 BAMBI BIK KIT PTX3 IFI27 CCDC175 PBX1 TNFRSF10C DLX3 HOXA6 LAT ARMH1 NRIP3 PSD3 KCNH2 BASP1 PCDH9 CTSW DEPTOR RASGRP3 MAPK11 FGD6 STXBP1 PLXNC1 TFRC MICAL2 KANK1 CKAP4 CHSY3 KISS1 TSPAN11 CMTM8 RAB33A PTGR1 LEPR FOSL1 CPPED1 PDZD2 FAM171A1 CERCAM NFIB STAT5A ENTREP2 ABHD4 CRISP3 ZNF257 IKZF3 TUBA4A FCRL6 CSTB RASIP1 GNAI1 ARHGEF10 SPOCK1 MXI1 SSBP2 SLC43A1 RMND5B SCRN1 RBM38 AS3MT HLF IL18 ZNF114 SAT1 EFNB3 BTK LIPH PDE5A MUC1 MRC2 BCL6B ZDHHC2 LRRN2 CYYR1 IGLL1 FLNB ALDH3A2 HYAL3 PYGL HDAC9 BCL7A GP1BA CYP2E1 GABRE LHFPL2 ASB9 HLA-B SLC7A3 FOLR1 KHK ABCA2 RENBP OSBPL5 HOXA10 GATA3 CCL28 APOBR PDGFC SPNS2 EMILIN3 SLC24A3 FGD3 TMEM150C TRIM22 CLIC2 MMP16 KDM5B DPF3 TBKBP1 CAMK2G SPTA1 LPAR6 TRPM4 DGKH DLX4 NUDT14 EREG TGM2 TEAD2 RAB11FIP4 C21orf91 LTK BLVRA TANC1 NDN SLC7A8 GDF10 KLHL21 MYO9A RNF182 DLL3 MTARC2 CASS4 PLCB4 MCF2L RAB6B FBLN2 AKR1C3 IL13RA1 GPRASP2 CTSZ SORT1 KRT18 PAK1 C3orf80 ADSS1 MED12L PHLDB1 FUOM GYPE SHROOM4 PRSS23 ZFPM1 PELI1 VANGL2 SH3BGRL2 SP7 UNC13B ENO2 MAFG PPP1R13B UNC93B1 AK1 RECK PLVAP ASS1 IMPDH2 DUSP2 EPSTI1 ESYT2 RPL36A-HNRNPH2 UNC5C GAB3 AMIGO1 GBP2 GCNT2 LAMC1 PIP5K1C PLCE1 TMSB15A EVA1C CABP4 C2CD2 ZNF253 ME3 EPHB3 PDE4D IL33R GPR183 MT1X AKR1C2 ANKLE1 PAWR IL1B ECM1 RAPGEF2 IGDCC4 GNLY STAP2 HRC TTC23 PRICKLE2 SOBP OBI1 PLXNA3 HMGA1 SPTAN1 ODC1 THSD4 CYP7B1 ELL2 H1-0 NT5M SLC52A3 TLE4 KCTD1 JAKMIP2 SARDH NMNAT3 PITPNC1 EFNA1 LRCH2 SHD SHE MPP1 NCF4 C1QL3 ZP3 CCDC74A LYSMD2 STMN1 PSMB9 SNX33 DACT3 TBXAS1 NIBAN2 SERPINI1 OAT TPM4 SYNGR1 KIAA1217 GABBR1 DNAJA4 FCER1G NENF BACE2 TAC4 DOCK2 HBG2 KHNYN VEGFA HLA-DPB1 HBD RGS12 HOXA7 PRRT2 TXK RND3 FAM81B HOXB4 PLXNB3 UBE2E2 REC8 CPZ PTPN6 HOXB2 TMPRSS3 HPSE2 SPINK2 RGS10 AIG1 TMEM164 TEK PIEZO2 MAPRE2 WBP1L THSD1 LHFPL6 AGPAT3

Column: BLOODA_ADV-2022-008899-mmc1.xlsx-Table_S8-Table_S8_Manually_curated_list_of_cancer-related_genes_used_for_filtering_genomic_variants
Caption: Supplemental Tables
Genes (212): RPS24 NF1 PIGA RPL11 ATM BRCC3 RPS19 DDX3X MAP2K2 SF3B1 NSD1 IDH2 SBDS SAMD9 H3C7 RPL23 ARID1A GATA2 BRCA1 PTEN H3C2 KMT2A H3C8 WAS ATRX SMC1A WRAP53 KRAS ASXL3 H3C4 RIT1 KMT2C RBBP7 B2M NIPBL CALR RPL5 PDGFRB MGA CTCF H3C1 TP53 PIK3C2A NHP2 DCAF7 RPS10 EZH2 PHF1 ANKRD26 H3C13 KMT2B SPRED1 NBN FANCG KDM6A BRAF RAF1 CSF3R PHF6 DCLRE1C EP300 STAG1 H3C6 SLX4 U2AF2 AEBP2 DDX41 EPOR DKC1 XRCC2 HRAS RPS27A ETNK1 PPM1D SRSF2 IKZF1 ASXL1 JAK3 SPI1 LZTR1 RUNX1 MECOM NFE2 SMC5 KANSL1 RPL35A BCOR H3C15 SH2B3 PIK3CA VPS45 PTPRD BRCA2 STAT5B H3C10 CTC1 JAK1 MYB CBLB LUC7L2 RPS26 ZRSR2 ETV6 STAG2 H3C11 FANCD2 RAD21 KMT2D TET1 ASXL2 WT1 GFI1 MTF2 CEBPE PHF19 PPP1CB ZBTB7A GNAS RAD51C CCND3 FANCL SF3B2 G6PC3 STAT3 PIGT JAK2 RPS29 MPL RPL26 RASA1 CDKN2A CEBPA CBL PTPN11 FANCE DNMT3A IL3 KDM2B TERT CSF1R ELANE BRIP1 GATA1 CDKN1B FANCF CSF2RB PDS5B PRPF40B DHX15 RPS17 ITGB1 PALB2 SOS2 MYC EED NRAS H3C14 IRF1 UBR4 SUZ12 SMC3 NPM1 SAMD9L KIT PIK3R1 RRAS GNB1 RPS7 DLEC1 CUX1 MYD88 SETD2 NUP214 SHOC2 FANCI H3C3 FANCC STAG3 HAX1 CREBBP FANCA SF3A1 TET2 H3C12 U2AF1 BCORL1 NOP10 RBBP4 CSNK1A1 CHEK2 EZH1 TINF2 FANCM MAP2K1 SF1 MYH9 PRPF8 SOS1 MRE11 RASA2 NOTCH2 ERCC4 RB1 NOTCH1 SETBP1 RPL36 FANCB RPS15 JARID2 FLT3 SETX IDH1
